Paper: PMC7788898
Gene lists read by software from the paper's tables and supplementary files (Rummagene). Names were converted to human gene symbols, whatever the organism studied; row order is not kept.

Column: 40478_2020_Article_1109.nxml--Case
Caption: Post-mortem lateral temporal cortex (Brodmann area 2**1**)  Demographic, pathological and clinical data of CFAS brain donorsC1C2C3C4C5C6D1D2D3D4D5D6
Genes (9): C3 MAB21L3 DIO3 C6 C5 ACKR2 C2 DIO2 C4A

Column: 40478_2020_1109_MOESM5_ESM.xlsx-Supplementary_Table_S2-Supplementary_Table_S2
Caption: nCounter XT CodeSet Gene Expression Assays (NanoString Technologies, Seattle, WA, USA). A custom CodeSet (C69**5**)  Additional file 5 Table S2 NanoString nCounter Custom CodeSet: C6959X1. *P < 0.05, **P < 0.01. #, number; CTRL, control; CUS, custom; FC, fold-change; HK, housekeeping; Hs, Homo sapiens; mRNA, messenger RNA; NEG, negative; POS, positive; sp., species
Genes (72): CHEK1 PPP2CA BCL2L1 NFE2L2 RPLP0 TP53 EP300 ITPR2 TNFRSF1A EGF GRIN1 BECN1 H2AX MAP2K2 GRIN2C INSR CALM1 BCL2L11 ICAM1 CACNA1C CUL2 CHMP2B TF NLRP3 CTSS PTEN CASP9 ATG5 BACE1 SESN1 PLCB1 NQO1 RHOA DDIT3 PRKCA PECAM1 PLCG2 TLR4 IL6 TGFBR1 HMOX1 IL6R CCND1 GZMB RAF1 CTNNB1 TNF JUN GAPDH CASP8 XBP1 HRK SESN2 CCNG2 EGR1 PRKAR2A RAB7A ADCY9 ACTB CAMK2B SOCS3 IL1R2 COX5B HDAC2 IGF1 EGFR RAD1 CYBB NBN PRKCQ MAPK1 BCL2

Column: 40478_2020_1109_MOESM6_ESM.xlsx-Supplementary_Table_S3-Unnamed_1
Caption: proximity of astrocytes to the other cell types in the brain NVU (Additional file **6**)  Additional file 6 Table S3 Neurone-, Astrocyte-, and Endothelial Cell-Specific Transcripts. RMA, robust multi-array average
Genes (14): SLC1A2 VWF PECAM1 VCAM1 ALDH1L1 SLC1A3 S100B NEFL RBFOX3 GFAP NEFH NEFM ICAM1 GLUL
